Paper: PMC3256093
Gene lists read by software from the paper's tables and supplementary files (Rummagene). Names were converted to human gene symbols, whatever the organism studied; row order is not kept.

Column: v1.xml-Table_2-Unnamed_0
Genes (9): TRPV1 COMT CD14 ASIC3 IL6 IL10 TLR4 P2RX5 P2RX4
